Paper: PMC11699615
Gene lists read by software from the paper's tables and supplementary files (Rummagene). Names were converted to human gene symbols, whatever the organism studied; row order is not kept.

Column: mmc3.csv--gene_symbol
Genes (134): ACAA2 ACADL ADAMTS14 ADGRL2 AFF4 ALDH1A1 ALDH1L2 ALDH2 ALDH6A1 AQP1 ASS1 ATP1A2 ATP2A1 ATP4A ATP6V1H AUH BCKDK BFSP1 BGN C3 CAMK2D CAND2 CDC23 CENPV CERT1 CFL2 CHM CKAP2 COL1A1 COL1A2 COL3A1 COL6A1 COL6A2 COMMD8 COMMD9 CP CRABP1 DAB2 DCLK1 DDRGK1 DOCK6 DST EHMT2 ENO2 ENO3 EPB41 EPHX1 ERGIC1 FARP1 FERMT2 FLNC FLOT2 FSTL1 GAPDHS GAS7 GLIPR2 GNAO1 GNG2 GPX7 GSTM3 GSTM5 GTF2H4 HSCB IDH2 IVD KANK2 LAMB1 LAMC1 LOX LRP1 MACROH2A2 MAN2B2 MBD3 MPP1 MPP7 MTARC2 MYEF2 MYH10 NAA35 NAALAD2 NAGA NCAM1 NFIB NNT OGDHL OXCT1 P4HA1 PCBP3 PCYOX1L PDK3 PGPEP1 PGS1 PI4KA PLA2G15 PMP2 PRKAR2B PRRX1 PRSS23 PTBP2 PTGIS PTGS1 PTK2B PTK7 RASA3 RBP1 RBPJ RCN3 RPP40 S100A4 SCPEP1 SEPTIN5 SLC12A2 SLC25A12 SLC25A23 SLC25A4 SLIT3 SOD2 SORBS1 SRSF5 STEAP3 TAGLN3 TANK TAOK2 TMLHE TNS1 TNS2 TPM1 UGT1A6 UGT2B17 UTRN VWA5A WDR5 XDH YES1

Column: mmc4.csv--gene_symbol
Genes (12): ALDH1A3 ANO1 COMTD1 EEF2K IL1B KCMF1 MOB3A MTMR9 S100P THG1L UNC5B WDR41

Column: mmc5.csv--gene_symbol
Genes (46): ACAA2 ACOT2 ATP1A2 ATP2A1 CDC123 CHM COL1A1 CRABP1 DDX60 EIF2AK2 ELAC2 FGFBP1 HDHD3 HLA-B HLA-C ICAM1 IFI35 IFIH1 IFIT1 IFIT2 IFIT3 IFITM3 IRF9 ISG15 JAGN1 LGALS3BP LGALS7 MGMT MMP2 MTDH MX1 OAS2 OAS3 OASL PRSS23 RIGI RSAD2 SERPINB1 SOD2 SP100 STAT1 TANK TPD52 UGT1A4 UGT2B17 VRK2

Column: mmc10.xlsx-Proteins-Gene_Symbol
Genes (309): AACS ACAA2 ACAD10 ACADSB ACOT2 ACTA2 ACTN3 ACYP1 ADAR ADGRE5 AGT AHSG AKT1 ALB ALDH1A1 ALDH1L2 ALDH2 ALG2 ANP32E ANXA13 ANXA6 AP2S1 APOA1 APOA2 APOBEC3C AREG ARHGAP29 ARHGEF10 ARHGEF2 ATOX1 ATP1A2 ATP2A1 ATP5ME ATP6V0D1 B2M BAG2 BAZ1A BCKDK BGN BID C1orf50 CARS2 CASP4 CBR3 CCDC40 CCNB1 CCT6B CD14 CDC123 CDK1 CDK6 CHD8 CLPTM1 CNOT11 COG8 COL12A1 COL1A1 COL6A1 COL7A1 CORO7 COX19 COX6A1 COX7C CPD CRABP1 CRABP2 CSN1S1 CSTA CTH CTSZ CYB5A CYCS DAAM1 DBR1 DCLK1 DDX60 DHPS DHX8 DNAJA1 DOCK9 DTX3L DVL3 EBP ECHDC3 EIF1 EIF1AD EIF2AK2 ELAC2 ENO2 EPHB3 ERCC6L ERGIC1 FADD FAHD1 FAM50A FBXO2 FGB FGFBP1 FKBP10 FKBP11 FLOT2 FST FUNDC1 GAPDHS GCAT GLT8D1 GMIP GOLT1B GOPC GPX8 GSKIP GSN GSTM3 H2BC13 HACD2 HAT1 HBB HBD HDHD3 HERC5 HGH1 HK2 HLA-A HLA-B HLA-C HLA-E HS2ST1 HSPG2 ICAM1 IDH2 IDH3A IDH3G IFI35 IFIH1 IFIT1 IFIT2 IFIT3 IFITM3 IGF2R IL1B INHBA IRS2 ISG15 ITGA3 ITPRIP IVL JAGN1 KIF22 KRT1 KRT10 KRT15 KRT24 KRT3 KRT6B KRT80 LAMA3 LAMB1 LAMB3 LAMC2 LAP3 LGALS3BP LRP1 LSM5 MANF MGA MGMT MICAL3 MICU2 MID1IP1 MKNK1 MKRN2 MMP2 MPHOSPH6 MRFAP1 MSH6 MTDH MX1 MX2 MYEF2 MYH16 MYH7B NAB1 NAPRT NCF2 NDRG1 NEDD4L NEK9 NFIX NFKB2 NGRN NME9 NMI NNT NOTCH1 NPC2 NT5C NT5C3A NUBP1 NUCKS1 NUP42 OAS2 OAS3 OASL OCIAD1 OGDHL OR1M1 ORMDL1 PARP14 PARP9 PCNA PDHA1 PDK1 PEX19 PFN1 PHF2 PHLDA1 PI4KA PLAUR PLEK2 PLG PLSCR1 PML POTEE PPOX PPP1R14B PRIM1 PRMT1 PRNP PRSS1 PRSS23 PSMB9 PTGS1 PTRH1 PURB RANBP6 RB1 RBM3 RCN3 RHOB RIGI RPL22L1 RSAD2 S100A4 S100P SAMHD1 SCN2A SDHB SELENOS SERPINA1 SERPINB1 SERPINB2 SERPIND1 SETD1A SH3BP4 SLC22A15 SLC25A11 SLC25A5 SLC2A1 SMIM11 SNAP91 SNX12 SOD2 SP100 SPATS2L SPRY4 SQOR SRPX ST14 STAT1 STAT2 STIM1 TACO1 TACSTD2 TANK TAP1 TAP2 TAPBP TF TFRC TGM1 THBD THBS1 TIGAR TMEM14C TNFRSF10D TOMM34 TOMM6 TOR3A TP53I3 TPMT TRIM22 TUBA1A TUBA4A TUBB2A TXNIP TYMP U2AF1 UBE2L6 UBE2Q1 UBE2R2 UBL7 UGT1A4 UGT2B17 UNC5B VIM VRK2 VTN ZC3HAV1 ZFP36L2

Column: mmc10.xlsx-down_reg_0_5-Gene_Symbol
Genes (26): ACYP1 ARHGEF10 CASP4 CD14 COX19 DAAM1 DBR1 EPHB3 GPX8 GSKIP HGH1 IL1B LSM5 MID1IP1 NCF2 NGRN RHOB SELENOS SETD1A SLC22A15 SNAP91 TACO1 TNFRSF10D TXNIP UBE2R2 ZFP36L2

Column: mmc10.xlsx-up_reg_2_0-Gene_Symbol
Genes (148): AACS ACAA2 ACAD10 ACOT2 ACTA2 ACTN3 ADGRE5 AGT AKT1 ALDH1L2 ALDH2 APOA1 APOA2 ATP1A2 ATP2A1 B2M BAG2 BAZ1A BCKDK BGN C1orf50 CBR3 CCNB1 CCT6B CDC123 CHD8 CNOT11 COG8 COL1A1 COL6A1 COX6A1 CRABP1 CSN1S1 CYB5A CYCS DCLK1 DDX60 DHPS DHX8 DTX3L ECHDC3 EIF2AK2 ELAC2 ERCC6L FADD FAM50A FGB FGFBP1 FKBP10 FKBP11 FST GAPDHS GCAT GLT8D1 GMIP GOLT1B GOPC H2BC13 HDHD3 HLA-B HLA-C HS2ST1 HSPG2 ICAM1 IDH2 IFI35 IFIH1 IFIT1 IFIT2 IFIT3 IFITM3 INHBA ISG15 JAGN1 KIF22 LGALS3BP LRP1 MGA MGMT MICU2 MKNK1 MKRN2 MMP2 MPHOSPH6 MRFAP1 MTDH MX1 MX2 MYEF2 MYH16 MYH7B NAB1 NEDD4L NEK9 NFIX NFKB2 NME9 NMI NUBP1 OAS2 OAS3 OASL OGDHL ORMDL1 PARP14 PARP9 PDK1 PI4KA PLAUR PLSCR1 PML POTEE PPOX PRIM1 PRSS1 PRSS23 RANBP6 RB1 RCN3 RIGI RPL22L1 RSAD2 S100A4 SAMHD1 SERPINA1 SERPINB1 SMIM11 SOD2 SP100 SRPX ST14 STAT1 STAT2 TACSTD2 TANK TAP1 TAP2 TGM1 TOMM6 TOR3A TRIM22 TYMP UBE2L6 UBE2Q1 UGT1A4 UGT2B17 VRK2 VTN

Column: mmc11.xlsx-Proteins-Gene_Symbol
Genes (185): AAMDC ABCB8 ACAD11 ACTN3 ALDH1A1 ALDH1A3 APOA1 AREG ASNS B2M BCAM BCAR3 BCL7C C1GALT1 C3 CA2 CADPS CALCOCO2 CAMSAP3 CDC23 CDH13 CDH3 CDIPT CIC CLU COQ6 COX6A1 CPE CREG1 CST3 CTDP1 CYCS DPCD DSC3 DTX3L DYNC2H1 EEF1A2 ELP2 ENO2 EPB41L5 EPS8L2 FCHO2 FGB FGF2 FGR GABARAPL1 GAK GGA1 GLUL GNA12 GPI GPX8 GRWD1 GSTM2 GSTM3 GTF2H3 HBB HCLS1 HEPHL1 HLA-A HLA-B HLA-C HOOK1 HPX HSPA2 IFI16 IFIH1 IFIT1 IFIT2 IFIT3 IFITM3 IGSF1 IL1A IRF6 IRF9 ISG15 ISOC2 ITGA6 ITIH4 JAGN1 KRT1 KRT10 KRT15 KRT16 KRT8 KRT80 KRT9 LAMB2 LAMTOR4 LANCL2 LCN2 LRRC41 LYN MAOA MARVELD2 METTL26 MGMT MOCOS MOCS3 MORC1 MORF4L2 MTDH MTRR MX1 MYH7B NCK2 NDUFB1 NECAB2 NFKBIB NHERF1 NIPBL NME6 NME9 NTM OAS2 OASL ORMDL1 OXR1 P3H2 PCBD2 PECR PFN1 PGAM4 PI4KA PKP1 PLXNA1 POLR1F POM121 PPCDC PPM1B PRKAB2 PRNP PRSS23 PTDSS2 PTGFRN PTGR2 PTP4A1 PTPRA QSOX2 RAB29 RANBP6 RIGI RIMOC1 RIOK3 RPUSD2 RUSC1 S100P SCN2A SEC14L2 SELENBP1 SELENOI SENP3 SLC25A20 SLC2A1 SLC39A10 SLC39A6 SMARCA2 SNAPIN SRCAP SYN1 SZT2 TAGLN TFE3 THBD THBS1 THBS2 TIMM17B TMEM154 TMEM214 TNFRSF10D TNIP1 TOMM20 TPD52 TTN UBE2L6 UBE2Q1 UGT8 USP16 USP8 VAT1L VRK2 WBP2 WDHD1 ZCRB1 ZWILCH

Column: mmc11.xlsx-down_reg_0_05-Gene_Symbol
Genes (116): ACAD11 ALDH1A1 AREG B2M BCAM BCL7C C1GALT1 C3 CADPS CALCOCO2 CAMSAP3 CDC23 CIC CLU COQ6 COX6A1 CPE CREG1 CST3 DPCD DTX3L EEF1A2 ELP2 ENO2 EPB41L5 FGB FGF2 FGR GABARAPL1 GLUL GPI GPX8 GRWD1 GSTM2 GSTM3 GTF2H3 HBB HLA-B HLA-C HPX IFIH1 IFIT1 IFIT2 IFIT3 IGSF1 IRF9 ISG15 ISOC2 ITIH4 JAGN1 KRT80 LCN2 LRRC41 LYN MARVELD2 MGMT MOCOS MORF4L2 MTDH MTRR MX1 NCK2 NFKBIB NIPBL NTM OAS2 OASL ORMDL1 PCBD2 PECR PFN1 PGAM4 PLXNA1 POM121 PPCDC PPM1B PRKAB2 PRSS23 PTDSS2 PTGFRN PTGR2 PTPRA QSOX2 RAB29 RIGI RIOK3 RPUSD2 RUSC1 S100P SCN2A SELENBP1 SELENOI SENP3 SLC39A10 SLC39A6 SMARCA2 SRCAP SYN1 TAGLN THBD THBS1 THBS2 TIMM17B TMEM154 TNIP1 TOMM20 TPD52 UBE2L6 UGT8 USP16 USP8 VAT1L VRK2 WBP2 WDHD1 ZCRB1

Column: mmc11.xlsx-up_reg_2_0-Gene_Symbol
Genes (49): AAMDC ABCB8 ACTN3 ALDH1A3 APOA1 BCAR3 CA2 CDH13 CDIPT CTDP1 CYCS DSC3 DYNC2H1 FCHO2 GAK GGA1 HCLS1 HEPHL1 HOOK1 KRT1 KRT10 KRT15 LAMB2 LAMTOR4 LANCL2 METTL26 MOCS3 MORC1 MYH7B NECAB2 NHERF1 NME6 NME9 OXR1 P3H2 PI4KA PKP1 POLR1F RANBP6 RIMOC1 SLC25A20 SLC2A1 SNAPIN SZT2 TFE3 TNFRSF10D TTN UBE2Q1 ZWILCH

Column: mmc12.xlsx-Proteins-Gene_Symbol
Genes (355): ACAA2 ACAD8 ACADL ACADS ACADSB ACTA2 ADAMTS14 ADGRL2 AFF4 AGA AGAP3 AGPAT5 ALDH1A1 ALDH1A3 ALDH1L2 ALDH2 ALDH6A1 ALDOA ALG6 AMPD3 AMY1B ANAPC1 AP5S1 APOH AQP1 ARL6IP1 ARSB ASS1 ATP1A2 ATP2A1 ATP4A ATP5F1A ATP5MC3 ATP6V0C ATP6V0D1 ATP6V1A ATRX AUH B3GALT6 BAP1 BFSP1 BGN BIN1 C1GALT1 C3 CAMK2D CAND2 CASP1 CAVIN1 CAVIN2 CBX4 CBX5 CD59 CDC23 CDCP1 CDH4 CDKN2C CENPV CIZ1 CKAP2 CMBL CNKSR1 CNNM4 COL1A1 COL1A2 COL3A1 COL6A1 COL6A2 COL6A3 COMMD1 COMTD1 CORO1B COX7A2L CP CPNE2 CRABP1 CSN1S1 CSRP2 CTBS CUX1 CYB5A CYCS DAB2 DCAKD DCLK1 DDR2 DHFR DHRS1 DOCK2 DRAP1 DST DUSP23 DYNLL2 EBP EEF2K EHD2 EIF4E2 EMB ENO2 ENO3 EPB41 EPB41L3 EPHX1 ERGIC1 ETFDH EZH2 FARP1 FERMT2 FES FKBP10 FLNC FLOT1 FLOT2 FMR1 FSTL1 GAA GALK2 GAPDHS GARRE1 GAS7 GBA1 GCAT GGA1 GLA GLIPR2 GMDS GNAO1 GNAQ GNG2 GPI GPX7 GRAMD4 GRK5 GRPEL1 GRWD1 GSN GSTM3 GSTM5 GTPBP2 GTPBP3 H1-2 HBB HDGFL3 HGSNAT HIGD1A HSCB HSD17B13 IDH2 IDH3G IFT20 IGBP1C IGF2BP1 IL1A IL1B ILK IMPA1 ISOC2 IVD JAK1 JUNB KANK2 KCMF1 KDELR2 KNTC1 KRT15 KRT18 KRT8 KRT9 LAMB1 LAMB3 LAMC1 LONP1 LOX LPP LRP1 MACROH2A2 MAGEC3 MAN2B2 MAP1B MAPKAP1 MAPRE2 MARCKSL1 MB21D2 MED17 MFF MICAL3 MIGA1 MOB3A MON1B MPC2 MPP1 MRPL52 MTARC2 MTFR1L MTMR9 MYEF2 MYH10 MYH11 NAALAD2 NAGA NCAM1 NCOR1 NDRG1 NECAB2 NEDD4 NEMP1 NFIB NNT NOL8 NR2F2 NSF NT5DC2 OAT OGDHL OXCT1 OXSM P2RX4 PARP3 PBXIP1 PCBP3 PCCA PCCB PDGFRB PDHA1 PDK1 PDK3 PFN1 PGPEP1 PGS1 PI4KA PIP4P1 PLA2G15 PLA2G4A PLD2 PLG PLOD2 PMP2 POFUT2 POLD2 PRAF2 PRKAR2B PRKD2 PRRX1 PRSS23 PTBP2 PTGES PTGIS PTGS1 PTK7 PTP4A2 PTPRA RAB2B RAB9A RANBP6 RASA3 RBP1 RBPJ RCN3 RHOQ RHOT1 RPE RPP14 RRAGC RSF1 RSL1D1 RTN3 S100A4 S100P SAMD4B SAV1 SCN2A SCP2 SEC22A SELENOI SENP2 SEPTIN11 SEPTIN5 SERPINB7 SERPINE2 SH3BP4 SIRT5 SLC12A2 SLC25A12 SLC25A23 SLC25A4 SLC26A2 SLC2A1 SLC2A6 SLC3A2 SLC7A5 SLIT3 SMDT1 SNRPD3 SOD2 SORBS1 SOWAHC SPAG1 SPNS1 SRSF5 SSBP3 STARD5 STEAP3 STIM2 STK11IP STX10 SUMF1 TAGLN TAGLN3 TANK TAOK2 TARDBP TCIRG1 THBD THG1L TJAP1 TM9SF1 TMED3 TMLHE TNS1 TNS2 TOMM20 TOP2A TOP2B TOR3A TPM1 TPMT TRAM1 TRAM2 TRAPPC11 TRMT1L TRMT2A TTC27 TTC9C TUBB2A TXNIP UCHL1 UEVLD UGT1A6 UGT2B17 UNC5B UNC93B1 USP19 UTP14C UTRN VAT1 VDAC3 VPS37A VPS50 VTN VWA5A WDR41 WDR47 WWP2 XDH ZCRB1

Column: mmc12.xlsx-down_reg_0_5-Gene_Symbol
Genes (96): AGAP3 AGPAT5 ALDH1A3 ALG6 AMY1B AP5S1 ARL6IP1 ATP6V0C B3GALT6 BAP1 C1GALT1 CASP1 CBX4 CDCP1 CIZ1 CMBL CNKSR1 CNNM4 COMTD1 COX7A2L CSN1S1 CTBS CUX1 DHFR DRAP1 DUSP23 EEF2K EIF4E2 EZH2 GARRE1 GTPBP2 H1-2 HIGD1A IL1A IL1B ISOC2 KCMF1 KDELR2 KNTC1 KRT15 KRT18 MED17 MFF MIGA1 MOB3A MON1B MRPL52 MTMR9 NECAB2 NOL8 OXSM PLD2 POLD2 PRKD2 PTP4A2 RAB2B RANBP6 RPE RPP14 S100P SAMD4B SAV1 SEC22A SELENOI SENP2 SH3BP4 SIRT5 SLC26A2 SLC2A6 SLC3A2 SLC7A5 SMDT1 SPAG1 STIM2 STK11IP STX10 THBD THG1L TJAP1 TOMM20 TRAM1 TRAM2 TRAPPC11 TRMT1L TTC9C TXNIP UCHL1 UNC5B UNC93B1 USP19 VPS37A VPS50 WDR41 WDR47 WWP2 ZCRB1

Column: mmc12.xlsx-up_reg_2_0-Gene_Symbol
Genes (211): ACAA2 ACAD8 ACADL ACADS ACADSB ACTA2 ADAMTS14 ADGRL2 AFF4 AGA ALDH1A1 ALDH1L2 ALDH2 ALDH6A1 ALDOA AMPD3 ANAPC1 APOH AQP1 ARSB ASS1 ATP1A2 ATP2A1 ATP4A ATRX AUH BFSP1 BGN BIN1 C3 CAMK2D CAND2 CAVIN2 CDC23 CDH4 CDKN2C CENPV CKAP2 COL1A1 COL1A2 COL3A1 COL6A1 COL6A2 COL6A3 COMMD1 CP CPNE2 CRABP1 CYB5A CYCS DAB2 DCAKD DCLK1 DDR2 DHRS1 DOCK2 DST DYNLL2 EMB ENO3 EPB41 EPB41L3 EPHX1 ERGIC1 ETFDH FARP1 FERMT2 FES FKBP10 FLNC FLOT2 FSTL1 GAA GALK2 GAPDHS GAS7 GBA1 GCAT GGA1 GLA GLIPR2 GMDS GNAO1 GNAQ GNG2 GPI GPX7 GRAMD4 GRK5 GRWD1 GSN GSTM3 GSTM5 GTPBP3 HBB HGSNAT HSCB HSD17B13 IDH2 IFT20 IGBP1C IGF2BP1 IMPA1 IVD JAK1 KANK2 LAMC1 LOX LRP1 MAGEC3 MAN2B2 MAP1B MAPKAP1 MAPRE2 MARCKSL1 MB21D2 MICAL3 MPC2 MPP1 MTARC2 MTFR1L MYEF2 MYH10 MYH11 NAALAD2 NAGA NCAM1 NCOR1 NEDD4 NEMP1 NFIB NNT NR2F2 NT5DC2 OGDHL P2RX4 PARP3 PBXIP1 PCBP3 PCCA PCCB PDGFRB PDK1 PDK3 PFN1 PGPEP1 PGS1 PI4KA PIP4P1 PLA2G15 PLA2G4A PLG PMP2 POFUT2 PRKAR2B PRRX1 PRSS23 PTBP2 PTGES PTGIS PTGS1 PTPRA RAB9A RASA3 RBP1 RBPJ RCN3 RHOQ RHOT1 RRAGC RSF1 S100A4 SEPTIN5 SERPINB7 SERPINE2 SLC12A2 SLC25A12 SLC25A23 SLC25A4 SLIT3 SOD2 SORBS1 SOWAHC SPNS1 SRSF5 SSBP3 STARD5 STEAP3 SUMF1 TAGLN TAGLN3 TANK TAOK2 TCIRG1 TM9SF1 TMLHE TNS1 TNS2 TOP2A TOR3A TPM1 TPMT TRMT2A TTC27 UEVLD UGT1A6 UGT2B17 UTP14C VAT1 VTN VWA5A
